Gene lists read by software from the paper's tables and supplementary files (Rummagene). Names were converted to human gene symbols, whatever the organism studied; row order is not kept.

Genes (9): C2, C3, C4A, C5, C6, C7, C9, NUCLEOLIN, PLAC8
Column: mmc1.doc-10-Table_4_Bond_Lengths_for_CN_1
Caption: Multimedia component 1

Genes (8): C2, C3, C4A, C5, C6, C7, NUCLEOLIN, TBL1XR1
Column: mmc1.doc-12-Table_6_Torsion_Angles_for_CN_2
Caption: Multimedia component 1

Paper: PMC9527945
